Paper: PMC8289875
Source: Rummagene, which extracts columns of genes from supplementary tables. Genes are given as human symbols even where the study used another organism, and not in the table's order.

Column: 41398_2021_Article_1513.nxml--Symbol
Caption: T3-responsive genes was relaxed to 0.05, then the number of putative markers improved to **2**  Putative markers predict treatment outcomesTSSC4CNN3MIR1908CYTH3GTF2H4FBXO5SDK1PEX5RAD51L1TNRC6AGOSR2INSRASPHD2ZNF517SLC16A5ALOX15BNEU1
Genes (16): ALOX15B, ASPHD2, CNN3, CYTH3, FBXO5, GOSR2, GTF2H4, INSR, NEU1, PEX5, RAD51B, SDK1, SLC16A5, TNRC6A, TSSC4, ZNF517
